Paper: PMC12309973
Source: Rummagene, which extracts columns of genes from supplementary tables. Genes are given as human symbols even where the study used another organism, and not in the table's order.

Column: mmc2.xlsx-Table_S16_Promethease-Unnamed_4
Genes (66): ABCA1, ABCC11, ALAD, APOC1, APOE, BARD1, BRIP1, BTNL2, CCHCR1, CCL11, CD247, CDKAL1, CETP, CFDP1, CLPTM1L, CLTCL1, CNTN5, CTNNA3, CTSC, ELAC2, EPDR1, ERAP1, F5, FGFR2, FOXE1, FOXO3, GDF5, GLT6D1, HFE, HGF, HHEX, HLA-B, HNF1A, IL18RAP, ITGAV, LEPR, LNPEP, LZTFL1, MCF2L, MCM6, MTHFR, MYH7B, MYNN, NFKB1, OR5A1, OXTR, PER1, PNPLA3, PRNP, PSG1, SLC14A2, SLC25A27, SMAD3, SMAD7, STAT4, STOX1, TAP2, TAS2R38, TIRAP, TLR1, TLR2, TRMU, UCP3, WNT16, WWC1, ZEB1
